Paper: PMC2687985
Gene lists read by software from the paper's tables and supplementary files (Rummagene). Names were converted to human gene symbols, whatever the organism studied; row order is not kept.

Column: btp231.nxml--Gene
Caption: each other, PI3 and CYTB, our two negative controls, were found to be insignificant (**Table 1**)  Results of primate data sets using second test (D versus Df)CYTBPI3SEMG1SEMG2ZAN
Genes (5): MT-CYB, PI3, SEMG1, SEMG2, ZAN
